Paper: PMC10243505
Gene lists read by software from the paper's tables and supplementary files (Rummagene). Names were converted to human gene symbols, whatever the organism studied; row order is not kept.

Column: iovs-64-7-6.pdf-6-Gene
Genes (6): GJD2, KCNQ5, PAX6, SNTB1, ZC3H11B, ZEB2
